Source: Rummagene, which extracts columns of genes from supplementary tables. Genes are given as human symbols even where the study used another organism, and not in the table's order.

Genes (465): ABI3BP, ADGRB1, ADGRE1, ADGRE2, ADGRF5, ADGRG1, ADGRL1, AFDN, AGER, AJAP1, AJUBA, ALCAM, AMIGO1, AMIGO2, AMIGO3, ANOS1, ANTXR1, ASTN1, ASTN2, AXL, BCAM, BOC, BYSL, CADM1, CADM2, CADM3, CADM4, CD151, CD2, CD200, CD226, CD24, CD33, CD36, CD40LG, CD44, CD47, CD48, CD58, CD6, CD72, CD84, CD8A, CD9, CD93, CD96, CDH1, CDH10, CDH11, CDH12, CDH13, CDH15, CDH16, CDH17, CDH18, CDH19, CDH2, CDH20, CDH22, CDH23, CDH24, CDH26, CDH3, CDH4, CDH5, CDH6, CDH7, CDH8, CDH9, CDHR1, CDHR2, CDHR3, CDHR4, CDHR5, CDON, CEACAM1, CELSR1, CELSR2, CELSR3, CERCAM, CHL1, CLDN1, CLDN10, CLDN11, CLDN12, CLDN14, CLDN15, CLDN16, CLDN17, CLDN18, CLDN19, CLDN2, CLDN20, CLDN22, CLDN23, CLDN3, CLDN4, CLDN5, CLDN6, CLDN7, CLDN8, CLDN9, CLSTN1, CLSTN2, CLSTN3, CNTN1, CNTN2, CNTN3, CNTN4, CNTN5, CNTN6, CNTNAP1, CNTNAP2, CNTNAP3, CNTNAP3B, CNTNAP4, CNTNAP5, CTNNA1, CTNNA2, CTNNA3, CTNNAL1, CTNNB1, CTNND1, CTNND2, CYTH1, CYTH2, CYTH3, CYTH4, CYTIP, DAB1, DCC, DCHS1, DCHS2, DDR1, DLG1, DLG5, DSC1, DSC2, DSC3, DSCAM, DSCAML1, DSG1, DSG2, DSG3, DSG4, DSP, DST, EDIL3, EFNA1, EFNA5, EFNB1, EFNB2, ELFN1, EPCAM, EPHA1, EPHA10, EPHA2, EPHA3, EPHA4, EPHA5, EPHA6, EPHA7, EPHA8, EPHB1, EPHB2, EPHB3, EPHB4, EPHB6, ESAM, F11R, FAT1, FAT2, FAT3, FAT4, FBLN5, FBLN7, FERMT2, FEZ1, FLRT1, FLRT2, FLRT3, FN1, FREM1, FREM2, FREM3, GAS6, HEPACAM, HSPG2, IBSP, ICAM1, ICAM2, ICAM3, ICAM4, ICAM5, ICOS, IGSF11, IGSF5, IGSF9, IGSF9B, IL1RAP, IL1RAPL1, ITGA1, ITGA10, ITGA11, ITGA2, ITGA2B, ITGA3, ITGA4, ITGA5, ITGA6, ITGA7, ITGA8, ITGA9, ITGAD, ITGAE, ITGAL, ITGAM, ITGAV, ITGAX, ITGB1, ITGB1BP1, ITGB2, ITGB3, ITGB3BP, ITGB4, ITGB5, ITGB6, ITGB7, ITGB8, ITGBL1, JAM2, JAM3, JAML, JUP, KIR2DL1, KIR2DL3, KIR2DL4, KIR2DL5A, KIR2DL5B, KIR2DS1, KIR2DS2, KIR2DS3, KIR2DS4, KIR2DS5, KIR3DL1, KIR3DL3, KIR3DS1, KIRREL2, L1CAM, LAMA1, LAMA2, LAMA3, LAMA4, LAMA5, LAMB1, LAMB2, LAMB3, LAMB4, LAMC1, LAMC2, LAMC3, LIMS2, LPP, LPXN, LRFN1, LRFN2, LRFN3, LRFN4, LRFN5, LRRN1, LRRN2, LRRN3, LRRN4, LRRN4CL, LSAMP, LYVE1, MADCAM1, MAEA, MAG, MCAM, MDGA1, MDGA2, MEGF10, MEGF11, MFAP4, MIA3, MPL, NCAM1, NCAM2, NCAN, NECTIN1, NECTIN2, NECTIN3, NECTIN4, NEDD9, NEO1, NFASC, NID2, NINJ1, NINJ2, NLGN1, NLGN2, NLGN3, NLGN4X, NLGN4Y, NOTCH1, NPHS1, NPTN, NRCAM, NRG1, NRP1, NRP2, NRXN1, NRXN2, NRXN3, NTM, NTN1, OLFM4, OMG, OPCML, PCDH1, PCDH10, PCDH11X, PCDH11Y, PCDH12, PCDH15, PCDH17, PCDH18, PCDH19, PCDH20, PCDH7, PCDH8, PCDH9, PCDHA1, PCDHA10, PCDHA11, PCDHA12, PCDHA13, PCDHA2, PCDHA3, PCDHA4, PCDHA5, PCDHA6, PCDHA7, PCDHA8, PCDHA9, PCDHAC1, PCDHAC2, PCDHB1, PCDHB10, PCDHB11, PCDHB12, PCDHB13, PCDHB14, PCDHB15, PCDHB16, PCDHB2, PCDHB3, PCDHB4, PCDHB5, PCDHB6, PCDHB7, PCDHB8, PCDHB9, PCDHGA1, PCDHGA10, PCDHGA11, PCDHGA12, PCDHGA2, PCDHGA3, PCDHGA4, PCDHGA5, PCDHGA6, PCDHGA7, PCDHGA8, PCDHGA9, PCDHGB1, PCDHGB2, PCDHGB3, PCDHGB4, PCDHGB5, PCDHGB6, PCDHGB7, PCDHGC3, PCDHGC4, PCDHGC5, PEAK1, PECAM1, PKP1, PKP2, PKP3, PKP4, PLXNB1, PLXNB3, PLXNC1, PODXL2, POPDC1, POSTN, PRPH2, PRTG, PTPRB, PTPRC, PTPRD, PTPRF, PTPRG, PTPRH, PTPRJ, PTPRK, PTPRM, PTPRO, PTPRQ, PTPRS, PTPRT, PTPRU, PTPRZ1, PVR, REG3A, RELN, RGMB, ROBO1, ROBO2, ROBO3, ROBO4, RPSA, SDC1, SDC2, SDC3, SDC4, SDK1, SDK2, SELE, SELL, SELP, SELPLG, SEMA3E, SEMA3G, SEMA4D, SEMA5A, SGCE, SLIT2, SPAM1, SSPN, TEK, TGFBI, THBS1, THBS2, THBS3, THBS4, THY1, TINAG, TMEM8B, TNC, TNN, TNR, TNXB, TRO, TSC1, UMODL1, USH2A, VCAM1, VCAN, VEZT, WNT1, WNT3A, ZYX
Column: v1.xml-Table_I-symbol

Genes (40): CDH19, CDHR2, CEACAM1, CLDN20, CNTN6, DSG4, DSP, EPHB1, FAT1, FAT2, ICAM3, ITGA10, ITGA11, ITGA7, ITGAD, ITGB6, KIR2DL1, LAMA2, LAMC3, LRRN3, OLFM4, PCDH18, PCDH7, PCDHB1, PCDHB4, PCDHB7, PCDHB8, PCDHGA10, PCDHGA8, PCDHGA9, PCDHGC5, PTPRH, PTPRU, ROBO2, SDK1, SELL, SEMA5A, SPAM1, THBS4, TNN
Column: v1.xml-Table_II-gene

Genes (82): ADGRF5, AJAP1, ANTXR1, ASTN1, ASTN2, CDH11, CDH12, CDH13, CDH18, CDH2, CDH4, CDH6, CDH7, CDHR3, CELSR1, CHL1, CLSTN2, CNTN4, CNTN5, CNTNAP2, CNTNAP5, CSMD1, CSMD2, CTNNA2, CTNNA3, CTNND2, DAB1, DCC, DSC3, DSCAM, DSCAML1, DSG4, DSP, EFNA5, EPHB1, FAT3, FLRT2, FREM1, FREM2, FREM3, ITGA1, ITGA6, ITGA9, ITGB8, ITGBL1, LAMA1, LAMA2, LAMC2, LAMC3, LPP, LRFN5, LRRN2, LSAMP, MDGA2, MEGF11, NCAM1, NFASC, NINJ2, NLGN1, NRG1, NRP1, NRXN3, OPCML, PCDH15, PCDH9, PLXNC1, PTPRB, PTPRD, PTPRG, PTPRK, PTPRM, PTPRT, RELN, ROBO2, SDK1, SELE, SELL, SELP, SEMA5A, TEK, TNR, USH2A
Column: v1.xml-Table_III-gene

Paper: PMC4564344
